Paper: PMC11222843
Gene lists read by software from the paper's tables and supplementary files (Rummagene). Names were converted to human gene symbols, whatever the organism studied; row order is not kept.

Column: ab-23-0485-Supplementary-Table-2-4.pdf-1-Gene
Genes (7): ACACA, DGAT1, FASN, LIPE, PNPLA2, SCD, UXT
